Paper: PMC10328184
Source: Rummagene, which extracts columns of genes from supplementary tables. Genes are given as human symbols even where the study used another organism, and not in the table's order.

Column: 10.1177_03000605231175365.pdf-0-Unnamed_2; 10.1177_03000605231175365.pdf-2-Outcomes; 10.1177_03000605231175365.pdf-5-Unnamed_3; 10.1177_03000605231175365.pdf-6-Unnamed_3; 10.1177_03000605231175365.pdf-7-Unnamed_3; and 3 more
Genes (5): NR3C2, PGRMC1, POR, LBR, INSR
